Gene lists read by software from the paper's tables and supplementary files (Rummagene). Names were converted to human gene symbols, whatever the organism studied; row order is not kept.

Genes (289): ABCA4 ABCC6 ABHD12 ACBD5 ACO2 ADAM9 ADAMTS18 ADGRA3 ADGRV1 ADIPOR1 AFG3L2 AGBL5 AHI1 AHR AIPL1 ALMS1 AP5Z1 ARHGEF18 ARL2BP ARL3 ARL6 ARSG ASRGL1 ATF6 ATXN7 BBIP1 BBS1 BBS10 BBS12 BBS2 BBS4 BBS5 BBS7 BBS9 BEST1 C1QTNF5 C3 CABP4 CACNA1F CACNA2D4 CAPN5 CC2D2A CCDC51 CCT2 CDH23 CDH3 CDHR1 CEP164 CEP19 CEP250 CEP290 CEP78 CERKL CFAP410 CFAP418 CFH CHM CIB2 CISD2 CLCC1 CLN3 CLRN1 CNGA1 CNGA3 CNGB1 CNGB3 CNNM4 COL11A1 COL2A1 COL9A1 CRB1 CRX CSPP1 CTNNA1 CTNNB1 CWC27 CYP4V2 DHDDS DHX38 DNAJC30 DNM1L DRAM2 DTHD1 DYNC2H1 DYNC2I2 EFEMP1 ELOVL1 ELOVL4 EMC1 ENSA ESPN EXOSC2 EYS FAM161A FBLN5 FDXR FLVCR1 FZD4 GDF6 GNAT1 GNAT2 GNB3 GNPTG GPR179 GRK1 GRM6 GUCA1A GUCA1B GUCY2D HADHA HARS1 HARS2 HGSNAT HK1 HMX1 IDH3A IDH3B IFT140 IFT172 IFT27 IFT38 IFT74 IFT81 IMPDH1 IMPG1 IMPG2 INPP5E INVS IQCB1 ITM2B JAG1 KCNJ13 KCNV2 KIAA1549 KIF11 KIF3B KIZ KLHL7 LAMA1 LCA5 LRAT LRIT3 LRP5 LZTFL1 MAK MAPKAPK3 MCAT MERTK MFN2 MFRP MFSD8 MIEF1 MKKS MKS1 MTPAP MTRFR MVK MYO7A NAALADL1 NBAS NDP NDUFS2 NEK2 NEUROD1 NMNAT1 NPHP1 NPHP3 NPHP4 NR2E3 NR2F1 NRL NYX OAT OFD1 OPA1 OPA3 OTX2 PANK2 PAX2 PCARE PCDH15 PCYT1A PDE6A PDE6B PDE6C PDE6G PDE6H PDZD7 PEX1 PEX2 PEX26 PEX7 PGK1 PHYH PITPNM3 PLA2G5 PLK4 PNPLA6 POC1B POC5 POMGNT1 PRCD PRDM13 PROM1 PROS1 PRPF3 PRPF31 PRPF4 PRPF6 PRPF8 PRPH2 PRPS1 RAB28 RAX2 RB1 RBP3 RBP4 RCBTB1 RD3 RDH11 RDH12 RDH5 REEP6 RGR RGS9 RGS9BP RHO RIMS1 RLBP1 ROM1 RP1 RP1L1 RP2 RP9 RPE65 RPGR RPGRIP1 RPGRIP1L RS1 RTN4IP1 SAG SAMD11 SCAPER SCLT1 SDCCAG8 SEMA4A SEMA6B SLC24A1 SLC25A46 SLC4A7 SLC7A14 SNRNP200 SPATA7 SPG7 SPP2 SSBP1 TEAD1 TIMM8A TIMP3 TMEM126A TMEM216 TMEM237 TOPORS TREX1 TRIM32 TRNT1 TRPM1 TSPAN12 TTC8 TTLL5 TTPA TUB TUBGCP4 TUBGCP6 TULP1 UNC119 USH1C USH1G USH2A USP45 VCAN WDPCP WDR19 WFS1 WHRN YME1L1 ZNF408 ZNF423 ZNF513
Column: 41598_2024_77014_MOESM1_ESM.docx-1-Gene

Genes (159): ABCA4 ABCC6 ACO2 ADAM9 ADGRV1 AGBL5 AHI1 AIPL1 ALMS1 AP5Z1 ARL6 ATF6 BBS1 BBS10 BBS12 BBS2 BBS4 BBS7 BBS9 BEST1 C1QTNF5 CABP4 CACNA1F CACNA2D4 CC2D2A CDH23 CDH3 CDHR1 CEP250 CEP290 CEP78 CERKL CFAP410 CFAP418 CHM CLN3 CLRN1 CNGA1 CNGA3 CNGB1 CNGB3 CNNM4 COL2A1 CRB1 CRX CTNNA1 CWC27 CYP4V2 DNAJC30 DRAM2 DYNC2H1 EFEMP1 EMC1 EYS FAM161A FLVCR1 FZD4 GNAT2 GRK1 GRM6 GUCA1A GUCY2D HGSNAT HK1 IFT140 IFT172 IMPDH1 IMPG1 IMPG2 IQCB1 KCNV2 KIF11 KIZ KLHL7 LAMA1 LCA5 LRAT LRP5 MAK MERTK MFRP MFSD8 MKKS MT-ND1 MT-ND4 MT-ND6 MTRFR MVK MYO7A NDP NMNAT1 NPHP1 NPHP4 NR2E3 NR2F1 NRL NYX OAT OPA1 PANK2 PAX2 PCARE PCDH15 PDE6A PDE6B PDE6C PDE6G PDE6H PDZD7 PEX1 PEX7 PHYH PNPLA6 POC1B POMGNT1 PRDM13 PROM1 PRPF3 PRPF31 PRPF4 PRPF8 PRPH2 RAB28 RBP3 RBP4 RCBTB1 RD3 RDH12 RDH5 REEP6 RGS9 RHO RLBP1 RP1 RP1L1 RP2 RPE65 RPGR RPGRIP1 RS1 RTN4IP1 SAG SLC24A1 SNRNP200 SPATA7 TIMP3 TOPORS TRNT1 TRPM1 TSPAN12 TTLL5 TTPA TULP1 USH1C USH2A WDR19 WFS1 ZNF408 ZNF513
Column: 41598_2024_77014_MOESM2_ESM.xlsx-solved_patients-Unnamed_5

Genes (128): ABCA4 ABCC6 ACO2 ADAM9 ADGRV1 AGBL5 AHI1 AIPL1 ALMS1 AP5Z1 ARHGEF18 ASRGL1 BBS1 BBS10 BBS12 BBS2 BBS5 BBS7 BEST1 CABP4 CACNA2D4 CC2D2A CDH23 CDH3 CDHR1 CEP164 CEP250 CEP290 CEP78 CERKL CFAP410 CFH CIB2 CLN3 CLRN1 CNGA1 CNGA3 CNGB1 CNGB3 COL9A1 CRB1 CYP4V2 DNAJC30 DRAM2 DYNC2H1 EMC1 ESPN EYS FAM161A FLVCR1 GNAT2 GNPTG GPR179 GRK1 GRM6 GUCY2D HGSNAT IDH3A IFT140 IFT172 IFT81 IMPG1 IMPG2 INPP5E KCNV2 KIZ LAMA1 LCA5 LRP5 MAK MCOLN1 MERTK MFRP MFSD8 MVK MYO7A NAALADL1 NBAS NEK2 NMNAT1 NPHP1 NPHP3 NR2E3 OAT PANK2 PCARE PDE6A PDE6B PDE6C PEX1 PEX7 PHYH PNPLA6 POC1B POMGNT1 PRCD PROM1 RAX2 RBP3 RBP4 RDH11 RDH12 RDH5 RGR RGS9 RP1 RP1L1 RPE65 RPGRIP1 RTN4IP1 SAG SAMD11 SLC24A1 SPG7 TRIM32 TRNT1 TRPM1 TTC8 TTLL5 TUB TUBGCP6 TULP1 USH2A WDR19 WFS1 YME1L1 ZNF408 ZNF513
Column: 41598_2024_77014_MOESM2_ESM.xlsx-unsolved_patients-Unnamed_5

Genes (13): ACO2 CACNA1F DNAJC30 GUCY2D MT-ND1 MT-ND4 MT-ND6 MTRFR NR2F1 OPA1 RP1L1 RTN4IP1 WFS1
Column: 41598_2024_77014_MOESM3_ESM.xlsx-Tabelle1-Unnamed_1

Genes (133): ABCA4 ABCC6 ADAM9 ADGRV1 AGBL5 AHI1 AIPL1 ALMS1 AP5Z1 ARL6 ATF6 BBS1 BBS10 BBS12 BBS2 BBS4 BBS7 BBS9 BEST1 C1QTNF5 CABP4 CACNA1F CACNA2D4 CC2D2A CDH23 CDH3 CDHR1 CEP290 CEP78 CERKL CFAP410 CFAP418 CHM CLN3 CLRN1 CNGA1 CNGA3 CNGB1 CNGB3 CNNM4 COL2A1 CRB1 CRX CTNNA1 CYP4V2 DRAM2 EFEMP1 EYS FAM161A FLVCR1 FZD4 GNAT2 GRK1 GRM6 GUCA1A GUCY2D HGSNAT HK1 IFT140 IFT172 IMPDH1 IMPG1 IMPG2 IQCB1 KCNV2 KIF11 KIZ KLHL7 LCA5 LRAT LRP5 MAK MERTK MFRP MFSD8 MKKS MT-ND4 MT-ND6 MYO7A NDP NMNAT1 NPHP1 NR2E3 NRL NYX OAT OPA1 PAX2 PCARE PCDH15 PDE6A PDE6B PDE6C PDE6G PHYH PRDM13 PROM1 PRPF3 PRPF31 PRPF4 PRPF8 PRPH2 RAB28 RBP3 RBP4 RCBTB1 RD3 RDH12 RDH5 REEP6 RHO RLBP1 RP1 RP1L1 RP2 RPE65 RPGR RPGRIP1 RS1 SLC24A1 SNRNP200 SPATA7 TIMP3 TOPORS TRPM1 TSPAN12 TTLL5 TULP1 USH1C USH2A WDR19 WFS1 ZNF408
Column: 41598_2024_77014_MOESM3_ESM.xlsx-Tabelle1-Unnamed_6

Genes (7): ABCA4 CNGA3 CNGB3 GNAT2 GUCY2D PDE6C RPGRIP1
Column: 41598_2024_77014_MOESM3_ESM.xlsx-Tabelle1-Unnamed_11

Genes (7): ALMS1 BBS1 BBS10 BBS12 BBS4 BBS9 MKKS
Column: 41598_2024_77014_MOESM3_ESM.xlsx-Tabelle1-Unnamed_16

Genes (45): ABCA4 ALMS1 ATF6 BEST1 C1QTNF5 CACNA1F CDHR1 CEP290 CEP78 CFAP410 CFAP418 CLN3 CNGA3 CNGB3 CNNM4 CRB1 CRX DRAM2 FAM161A GUCA1A GUCY2D HGSNAT HK1 IMPG2 KCNV2 KIF11 MERTK NPHP1 NR2E3 OPA1 PCARE PDE6C PRDM13 PROM1 PRPH2 RAB28 RDH12 RHO RP1L1 RP2 RPE65 RPGR RPGRIP1 RS1 TTLL5
Column: 41598_2024_77014_MOESM3_ESM.xlsx-Tabelle1-Unnamed_21

Genes (8): CABP4 CACNA1F GRK1 NR2E3 NYX RDH5 SLC24A1 TRPM1
Column: 41598_2024_77014_MOESM3_ESM.xlsx-Tabelle1-Unnamed_26

Genes (7): COL2A1 FZD4 KIF11 LRP5 NDP RS1 TSPAN12
Column: 41598_2024_77014_MOESM3_ESM.xlsx-Tabelle1-Unnamed_36

Genes (39): ABCA4 ABCC6 ALMS1 BBS1 BBS7 BEST1 CACNA2D4 CDH3 CDHR1 CERKL CNGA3 CNGB3 CNNM4 CRB1 CRX CTNNA1 CYP4V2 EFEMP1 FZD4 GUCA1A GUCY2D IMPG1 IMPG2 KCNV2 MFRP MFSD8 NR2E3 PCARE PDE6C PRDM13 PROM1 PRPH2 RCBTB1 RLBP1 RP1L1 RPGR RS1 TIMP3 TTLL5
Column: 41598_2024_77014_MOESM3_ESM.xlsx-Tabelle1-Unnamed_41

Genes (97): ABCA4 ADAM9 ADGRV1 AGBL5 AHI1 AIPL1 ALMS1 AP5Z1 ARL6 BBS1 BBS10 BBS2 BBS4 BBS9 BEST1 C1QTNF5 CC2D2A CDH23 CDHR1 CEP290 CEP78 CERKL CFAP410 CFAP418 CHM CLN3 CNGA1 CNGA3 CNGB1 CRB1 CRX CYP4V2 EYS FAM161A FLVCR1 GRM6 GUCY2D HGSNAT HK1 IFT140 IFT172 IMPDH1 IMPG2 IQCB1 KIF11 KIZ KLHL7 LCA5 LRAT MAK MERTK MFRP MFSD8 MT-ND4 MT-ND6 MYO7A NMNAT1 NPHP1 NR2E3 NRL NYX OAT PCARE PCDH15 PDE6A PDE6B PDE6G PHYH PROM1 PRPF3 PRPF31 PRPF4 PRPF8 PRPH2 RBP3 RBP4 RD3 RDH12 RDH5 REEP6 RHO RLBP1 RP1 RP1L1 RP2 RPE65 RPGR RPGRIP1 RS1 SNRNP200 SPATA7 TOPORS TULP1 USH2A WDR19 WFS1 ZNF408
Column: 41598_2024_77014_MOESM3_ESM.xlsx-Tabelle1-Unnamed_46

Genes (10): ADGRV1 CDH23 CFAP410 CLRN1 CNGA1 MYO7A PCDH15 RPGR USH1C USH2A
Column: 41598_2024_77014_MOESM3_ESM.xlsx-Tabelle1-Unnamed_56

Genes (9): ABCA4 ALMS1 CERKL CHM CNNM4 CYP4V2 EYS RLBP1 USH1C
Column: 41598_2024_77014_MOESM3_ESM.xlsx-Tabelle1-Unnamed_61

Paper: PMC11513943
